Paper: PMC3247901
Source: Rummagene, which extracts columns of genes from supplementary tables. Genes are given as human symbols even where the study used another organism, and not in the table's order.

Column: v1.xml-Table_1-Gene
Genes (7): AMBN AMELX ENAM KLK4 MMP20 SACK1H WDR72
